Source: Rummagene, which extracts columns of genes from supplementary tables. Genes are given as human symbols even where the study used another organism, and not in the table's order.

Genes (2387): A2M, A4GALT, AACS, AARSD1, ABCA8, ABCA9, ABCB8, ABCC5, ABCD4, ABI1, ABI3, ABL1, ABL2, ABLIM1, ABO, ABRAXAS1, ABTB1, ACACB, ACADVL, ACAP2, ACBD7, ACKR1, ACKR3, ACOT11, ACP6, ACSL5, ACSS2, ACSS3, ACTB, ACTG1, ACTR10, ACVR1B, ACVRL1, ADA, ADAM15, ADAMTS1, ADAMTS15, ADAMTS4, ADAMTS6, ADAMTS9, ADAMTSL3, ADAP2, ADAR, ADCY3, ADCY4, ADD1, ADGRB3, ADGRE5, ADGRF5, ADGRG1, ADGRL4, ADH1B, ADH1C, ADORA2A, ADORA2B, ADPGK, AFAP1, AFAP1L1, AFAP1L2, AFDN, AFF4, AGAP3, AGAP6, AGO3, AGO4, AGPAT2, AGPS, AHCTF1, AHCYL2, AHI1, AHR, AHSA1, AHSP, AIP, AKAP10, AKAP12, AKAP17A, AKR1A1, AKT2, ALAS2, ALDH1A3, ALDOA, ALG10B, ALG9, ALKBH5, ALOX5AP, ALPK1, ALS2CL, ALYREF, AMD1, AMN1, AMPD2, AMY2B, ANAPC5, ANAPC7, ANGEL1, ANGEL2, ANGPT2, ANK3, ANKDD1A, ANKH, ANKHD1, ANKIB1, ANKRD10, ANKRD13C, ANKRD13D, ANKRD20A1, ANKRD26, ANKRD36, ANKRD54, ANKS3, ANKZF1, ANO1, ANO2, ANPEP, ANXA1, ANXA2, AOPEP, AOX1, AP1G1, AP1G2, AP1S3, AP2A1, AP2A2, AP2S1, AP4M1, AP4S1, APBB1, APBB2, APBB3, APC, APLP2, APOL1, APOL2, APOL3, APOL6, APP, AQP1, AQP3, AQP7, AQP9, ARAP1, ARAP3, ARF5, ARFGAP1, ARFGAP2, ARFGAP3, ARFGEF1, ARFIP1, ARHGAP15, ARHGAP17, ARHGAP23, ARHGAP31, ARHGAP4, ARHGAP42, ARHGEF1, ARHGEF11, ARHGEF15, ARHGEF2, ARHGEF25, ARHGEF26, ARHGEF3, ARHGEF40, ARHGEF7, ARID1A, ARID2, ARID3B, ARID5B, ARIH2, ARL10, ARL17B, ARL6IP1, ARMCX4, ARNT, ARPC1A, ARPC1B, ARPC4, ARRB1, ARRB2, ASAP1, ASAP2, ASAP3, ASB11, ASB2, ASB4, ASB9, ASCC2, ASH2L, ASNS, ASRGL1, ASXL1, ATAD2, ATAD2B, ATAD3B, ATF1, ATF3, ATF4, ATF6B, ATF7, ATF7-NPFF, ATF7IP2, ATG14, ATG16L2, ATG4D, ATG7, ATG9B, ATL3, ATM, ATP11A, ATP11C, ATP1A1, ATP1B3, ATP2A2, ATP2B1, ATP2B4, ATP2C1, ATP5F1D, ATP6V0A1, ATP8A1, ATP8B3, ATP9B, ATPAF2, ATR, ATRN, ATXN2, ATXN2L, ATXN3, ATXN7, ATXN7L3, AUP1, AUTS2, AVL9, AXL, B2M, B3GAT3, B3GNT5, B4GALT2, B4GALT3, B4GALT4, BACE2, BANP, BAZ1A, BAZ2A, BBS1, BCAR3, BCAT1, BCAT2, BCL2A1, BCL3, BCL6, BCL6B, BCORL1, BDKRB2, BDP1, BEND7, BFSP1, BHLHE40, BICC1, BIRC6, BLOC1S1, BLTP1, BMP1, BMP6, BMPR1A, BNC2, BNIP3L, BPTF, BRAF, BRD2, BRD4, BRI3, BRWD1, BRWD3, BSCL2, BSDC1, BST2, BTAF1, BTBD1, BTBD19, BTN2A1, BTN2A2, BTNL9, C12orf56, C12orf60, C14orf180, C15orf40, C19orf12, C19orf25, C1QB, C1QTNF1, C1R, C1RL, C1S, C2CD2, C2orf42, C2orf76, C3, C3orf52, C5AR1, CA14, CAAP1, CACHD1, CACNA1C, CACNA2D1, CACNB2, CADPS2, CALCOCO1, CALCOCO2, CALHM2, CAMK1, CAPS2, CAPZA2, CARD16, CARD6, CARHSP1, CARS1, CASD1, CASP10, CASP4, CASP8, CAST, CATSPER2, CAV1, CBFA2T2, CBL, CBLB, CBR4, CBX7, CC2D1A, CCAR1, CCBE1, CCDC124, CCDC142, CCDC28B, CCDC32, CCDC50, CCDC66, CCDC9, CCL2, CCL26, CCNC, CCNH, CCNL1, CCNL2, CCNT1, CCRL2, CCS, CCT3, CCT6A, CCZ1, CCZ1B, CD200, CD24, CD320, CD33, CD37, CD38, CD40, CD63, CD68, CD72, CD83, CD9, CD93, CDAN1, CDC16, CDC25B, CDC42BPA, CDC42EP1, CDC42EP2, CDC42SE1, CDC45, CDC6, CDC7, CDH19, CDH8, CDK10, CDK11A, CDK17, CDK18, CDK2, CDKL1, CDRT4, CEACAM1, CEACAM19, CEBPZOS, CEMIP, CEMIP2, CENATAC, CENPK, CENPM, CENPO, CENPT, CENPV, CEP164, CEP19, CEP192, CEP57, CEP83, CEP95, CEPT1, CERS5, CFB, CFDP1, CFI, CFLAR, CGAS, CHD1, CHD4, CHD9, CHDH, CHEK1, CHEK2, CHFR, CHI3L1, CHIC2, CHKA, CHKB, CHML, CHMP4A, CHORDC1, CHPT1, CHRD, CHRDL2, CHSY1, CIAO1, CIRBP, CKLF, CLASP2, CLASRP, CLCN6, CLEC16A, CLEC2D, CLIC2, CLK1, CLK2, CLK3, CLMN, CLMP, CLN3, CLSTN3, CLTC, CMIP, CMTM2, CMTM3, CMTM8, CMTR2, CNGA1, CNNM4, CNOT10, CNOT12, CNOT2, CNPY2, CNRIP1, CNTLN, CNTN1, CNTNAP3B, COASY, COBLL1, COG4, COG7, COL27A1, COL5A3, COL6A2, COL6A3, COLQ, COP1, COPA, COPB2, COQ8A, CORO1C, COX5A, CP, CPAMD8, CPED1, CPLANE1, CPNE1, CPNE2, CPNE8, CRELD2, CREM, CRLF3, CRLS1, CRTC2, CS, CSAD, CSF1, CSF2RB, CSF3R, CSKMT, CSNK1A1, CSNK2A1, CSPP1, CSRP2, CST7, CSTPP1, CTC1, CTDNEP1, CTDSP2, CTHRC1, CTNNA1, CTNND1, CTPS2, CTSA, CTSB, CTSC, CTTN, CTTNBP2NL, CUEDC1, CUX1, CXCL1, CXCL12, CXCL16, CXCR4, CXorf38, CYB561A3, CYB5R2, CYBC1, CYFIP1, CYP1B1, CYP4B1, CYREN, CYRIB, CYSLTR2, CYTH1, CYTH4, DAAM1, DAB2, DAGLB, DAP3, DAPK3, DCAF1, DCAF11, DCBLD1, DCLK2, DCLRE1C, DCN, DCTN2, DCXR, DDR2, DDX17, DDX39A, DDX39B, DDX3X, DDX42, DDX46, DDX55, DEAF1, DEDD2, DEFA1, DEFA1B, DEFA3, DENND2A, DENND3, DENND5A, DEPDC5, DEPP1, DFFB, DGAT1, DGCR6L, DGKD, DGKZ, DGLUCY, DHDDS, DHPS, DHX29, DHX30, DHX36, DHX38, DIABLO, DIAPH1, DIP2A, DIP2B, DIPK2B, DLC1, DLL4, DLST, DMAP1, DMD, DMTF1, DMXL1, DNAAF9, DNAJA1, DNAJA3, DNAJB7, DNAJC1, DNAJC25, DNAJC7, DNHD1, DNMBP, DNPEP, DNTTIP1, DOCK4, DOCK5, DOCK6, DOCK7, DOCK9, DOK1, DONSON, DPH1, DPH6, DPYD, DPYSL5, DSN1, DTWD1, DTWD2, DTX2, DUS1L, DUSP1, DUSP11, DUSP18, DYNC2I1, DYNLL2, DYRK1A, DYRK3, DZIP3, EBLN2, ECD, ECHDC2, ECSCR, EDC4, EED, EEF1A2, EEF2K, EFCAB11, EFCAB13, EFHC1, EFNA1, EFNB2, EGFL7, EGFL8, EGFLAM, EGLN2, EGR1, EHD4, EIF2AK3, EIF2AK4, EIF2B4, EIF2B5, EIF3B, EIF3K, EIF4A1, EIF4E, EIF4G1, ELANE, ELAVL1, ELL, ELMO1, ELMOD3, ELOVL7, ELP2, EMC10, EMC4, EMCN, EMG1, EMP1, EMP2, ENG, ENOSF1, ENPEP, EP300, EPB41L2, EPB41L3, EPB41L5, EPHA2, EPS15, EPS8, ERBB4, ERCC8, ERG, ERI1, ERI2, ERO1A, ERV3-1, ERVK3-1, ESAM, ESCO2, ESYT2, ETS1, ETS2, ETV6, EVA1C, EXD2, EXD3, EXOSC1, EXOSC10, F11R, F2RL1, F8, FAAH, FAAP100, FABP2, FAIM2, FAM107A, FAM111B, FAM149B1, FAM153A, FAM171A1, FAM177A1, FAM193A, FAM193B, FAM216A, FAM228B, FAM53C, FAM91A1, FANCA, FARS2, FAS, FASTKD4, FAXDC2, FBH1, FBLIM1, FBLN2, FBLN5, FBN2, FBXL2, FBXL20, FBXO17, FBXO42, FBXO46, FCER1G, FCGR2A, FCGR3A, FCGR3B, FCGRT, FCN3, FCSK, FDPS, FERMT2, FES, FGD5, FGF10, FGL2, FGR, FHIT, FKBP11, FKBP1A, FKRP, FLI1, FLII, FLT1, FLVCR1, FMNL2, FMO4, FNBP1, FNBP4, FNTA, FOS, FOSL1, FOSL2, FOXK2, FOXP1, FPGT-TNNI3K, FPR3, FRMD4A, FRMD8, FRS2, FRYL, FSD1L, FST, FTL, FUT8, FUZ, FXYD5, FYN, GABBR1, GADD45B, GALC, GALE, GALNT15, GALNT16, GALT, GAN, GANC, GAPVD1, GAREM1, GARNL3, GARRE1, GAS2L3, GATA3, GATA6, GATAD1, GATAD2B, GATC, GATD1, GBA2, GBP2, GBP3, GBP4, GCAT, GCLC, GDPD3, GEN1, GFM1, GFOD2, GFPT2, GFRA1, GGA1, GGT7, GIGYF2, GIMAP5, GINS1, GINS4, GIT2, GLG1, GLIPR1L2, GLIPR2, GLUL, GLYR1, GMFG, GMPS, GNAS, GNB1, GNG7, GNRH1, GOLGA8A, GOLGA8B, GON4L, GORASP2, GOSR2, GPAT2, GPATCH2L, GPBP1L1, GPD2, GPR4, GPRC5A, GPSM3, GPX3, GRAMD1A, GRB10, GRIPAP1, GRK5, GSDMB, GSTA4, GTF2H1, GTF2I, GTF2IRD1, GTF2IRD2, GTF2IRD2B, GTF3A, GUK1, GUSB, GYPB, GYS1, HAAO, HACD3, HARS1, HAS2, HAUS6, HBA1, HBA2, HBB, HBG2, HBP1, HCK, HDAC7, HDAC8, HECTD2, HECTD4, HECW2, HELLS, HERC2, HERC4, HERC5, HES4, HEXA, HEXD, HGF, HGSNAT, HIF1A, HIF3A, HIGD1B, HINFP, HIP1, HIP1R, HIRA, HIVEP2, HJURP, HLA-B, HLA-C, HLA-DOA, HLA-DQA1, HLA-DRB1, HLA-E, HLA-F, HM13, HMBS, HMGA1, HMGN1, HNRNPA1, HNRNPH1, HNRNPK, HNRNPL, HNRNPM, HNRNPU, HOMER1, HOOK2, HP1BP3, HPCAL1, HPS4, HSBP1L1, HSCB, HSF4, HSP90B1, HSPA1B, HSPA9, HSPBAP1, HSPD1, HSPG2, HYAL2, HYCC2, HYOU1, IAH1, ICA1, ICAM1, ICAM2, ICE2, ICOSLG, ID3, IFI16, IFI27, IFI30, IFIT2, IFITM1, IFITM2, IFITM3, IFNAR2, IFRD1, IFRD2, IFT20, IFT80, IFT88, IGF1R, IGF2R, IGFBP4, IGSF1, IGSF8, IK, IKBKB, IL10RB, IL13RA1, IL15RA, IL18BP, IL18R1, IL1R1, IL1R2, IL32, IL33, IL33R, IL3RA, IL4R, IL6, IL6R, ILKAP, INF2, INO80D, INPP5B, INSR, INTS10, INTS3, INTS4, IP6K2, IQGAP1, IRAK1BP1, IRAK2, IRAK3, IRAK4, IRF2, IRF3, IRF9, ISG20, ISYNA1, ITCH, ITFG2, ITGA1, ITGA5, ITGA8, ITGB3, ITPA, ITPKC, ITPR1, ITPR3, ITPRID2, ITSN2, JADE2, JMJD1C, JMJD6, JOSD1, JUNB, JUP, KALRN, KANK3, KANSL1, KAT2A, KAT2B, KAT7, KATNAL2, KATNBL1, KBTBD2, KCNJ5, KCNK6, KCTD1, KCTD15, KCTD20, KDM2A, KDM3A, KDM3B, KDM4C, KDM5B, KDM6A, KDM6B, KDM7A, KHDC1, KHDC4, KHDRBS1, KIAA0040, KIAA1217, KIAA1328, KIF13A, KIF14, KIF16B, KIF18B, KIF1B, KIF24, KIFC3, KIN, KIRREL1, KLC1, KLC4, KLF3, KLF5, KLHL20, KLHL23, KLHL5, KMT2A, KMT2B, KMT2D, KMT2E, KNTC1, KRT8, KSR1, L3HYPDH, L3MBTL3, LAMA3, LAMB1, LAMB2, LAPTM5, LARGE1, LARS2, LAT2, LATS1, LCAT, LCLAT1, LCN10, LCN6, LCOR, LCP1, LDB2, LDLR, LENG8, LEPROTL1, LETM2, LETMD1, LGALS9, LGI2, LHFPL6, LIG3, LILRA5, LILRB2, LILRB3, LILRB5, LIMA1, LIMK2, LIN7B, LIPG, LITAF, LMBR1L, LMCD1, LMNB1, LMO7, LOC102724594, LONP1, LPAR1, LPAR6, LPCAT3, LPCAT4, LPIN1, LPP, LRCH1, LRCH3, LRP1, LRP2BP, LRRC32, LRRC37A2, LRRC58, LRRC69, LRRC8B, LRRN4CL, LSM7, LTAP1, LTF, LTO1, LUC7L, LUC7L3, LXN, LY6G5B, LY96, LYG1, LYN, LYVE1, LZTS2, MAGI2, MALL, MALT1, MAML1, MAN2C1, MAP1LC3A, MAP2K7, MAP3K11, MAP3K14, MAP3K2, MAP3K4, MAP3K6, MAP3K8, MAP4K3, MAP4K4, MAP4K5, MAPK10, MARCKSL1, MARCO, MARK1, MARK2, MARK3, MARVELD2, MAST2, MAST4, MATCAP1, MATN3, MATR3, MBOAT1, MBOAT7, MBTD1, MBTPS1, MBTPS2, MCC, MCF2L, MCFD2, MCL1, MCM10, MCMBP, MCOLN1, MCOLN3, MCRIP2, MCTP1, MCUB, MDM4, MECOM, MECP2, MED10, MED11, MED13, MED13L, MED23, MEF2A, MEF2D, MEIS2, MELK, MERTK, METTL17, METTL3, METTL8, MFAP3, MFSD11, MFSD6, MFSD8, MGAT1, MGP, MGST1, MGST3, MICAL1, MICAL3, MICALL2, MICB, MIDN, MIIP, MINDY3, MITD1, MKNK1, MLEC, MLKL, MLLT10, MMAA, MMP24OS, MMRN2, MNMIP1, MON2, MORC3, MOV10, MPHOSPH8, MPLKIP, MPST, MPZ, MPZL1, MRE11, MRPL3, MRPL34, MRPL38, MRPS28, MRPS34, MRPS5, MRRF, MRTFA, MSANTD2, MT1A, MTAP, MTBP, MTCH1, MTCL2, MTHFD1L, MTHFR, MTMR1, MTMR12, MTMR3, MTOR, MUC20, MUC3A, MVB12A, MVP, MX2, MXRA8, MYBPC3, MYC, MYD88, MYDGF, MYH6, MYH7B, MYH9, MYO10, MYO15B, MYO19, MYO1B, MYO1C, MYO1E, MYO1F, MYO5C, MYO6, MYO9B, MYSM1, MZT2B, N4BP2L1, N4BP2L2, NAA16, NAA25, NAA60, NAALADL1, NACA, NADK, NAIP, NAMPT, NAP1L1, NAPB, NAT9, NAV2, NBEAL1, NBL1, NBPF1, NBPF11, NBPF15, NBPF8, NBPF9, NCF4, NCKAP1, NCKAP5L, NCOA2, NCOA3, NCOA6, NCOA7, NCOR1, NCOR2, NDRG1, NDST2, NDUFA2, NDUFA7, NDUFAF6, NDUFB1, NDUFS2, NECAP1, NECAP2, NECTIN2, NEDD4, NEDD8, NEK2, NEK3, NEK6, NELFA, NELFCD, NEMF, NFAT5, NFATC2IP, NFE2, NFKB2, NFKBIZ, NFX1, NID1, NIPAL1, NKAP, NKTR, NKX2-5, NLRC5, NLRP1, NME3, NMNAT1, NMRK2, NNMT, NOC2L, NOCT, NOD1, NOL8, NOMO3, NOP58, NOSTRIN, NOTCH4, NOVA1, NPAS2, NPC1, NPEPPS, NPHP3, NPHP4, NPIPA1, NPIPA9, NPIPB12, NPIPB13, NPIPB15, NPIPB3, NPIPB4, NPIPB5, NPL, NPLOC4, NPR1, NR2C2, NR2C2AP, NR4A1, NR4A3, NRBP1, NRF1, NRXN3, NSMCE4A, NSMF, NSUN3, NSUN4, NSUN5, NSUN6, NT5DC2, NTAN1, NUDT13, NUDT3, NUDT4, NUDT5, NUDT9, NUMA1, NUMB, NUP160, NUP58, NUP85, NUP93, NUP98, NXF1, NXPE3, OAS2, OAZ1, OCRL, ODF2L, ODR4, OFD1, OGA, OGT, OPHN1, ORAI1, ORAI2, ORC2, ORC3, OSMR, OSTF1, OTUD4, P2RX7, P3H1, P4HA2, P4HB, PAAF1, PABIR3, PABPC1L, PABPC4, PACS1, PALLD, PAN2, PANK2, PAPOLA, PAPSS2, PARP14, PARP16, PARP6, PARP8, PARP9, PARVB, PAXBP1, PBX1, PCBP2, PCDH17, PCDH18, PCDHGA4, PCDHGA5, PCDHGA6, PCED1A, PCGF3, PCGF6, PCK2, PCLAF, PCNT, PCSK5, PCYT1B, PDCD6IP, PDE10A, PDE1B, PDE2A, PDE3A, PDE4A, PDE4DIP, PDE7B, PDE8A, PDGFRA, PDGFRB, PDIA4, PDLIM1, PDS5B, PDXDC1, PDZD2, PECAM1, PELI1, PER1, PFDN5, PFKFB3, PGBD2, PGM2, PGS1, PHACTR4, PHC2, PHF21A, PHLDB1, PHOSPHO2, PHTF1, PHTF2, PHYKPL, PI4KA, PIAS2, PICALM, PIGA, PIGN, PIK3C3, PIK3R3, PILRB, PIM1, PIM3, PIP5K1A, PITPNC1, PITPNM2, PKD2, PKDCC, PKN3, PLA2G2A, PLA2G4C, PLA2G5, PLAU, PLAUR, PLCB4, PLCG1, PLCG2, PLEKHA7, PLEKHG1, PLEKHG2, PLEKHH3, PLEKHM2, PLEKHO1, PLEKHO2, PLIN2, PLIN5, PLOD2, PLOD3, PLPP5, PLPPR2, PLSCR1, PLSCR4, PLTP, PLXNA2, PMM2, PNISR, PNKP, PNMA2, PNP, PNPT1, POC5, POFUT3, POGZ, POLA2, POLD3, POLDIP3, POLE2, POLG, POLG2, POLM, POLR1A, POLR2H, POLR2J2, POLR2J3, POLR3D, POLR3E, POLRMT, POM121, POM121C, POMK, POSTN, POU5F1, PPA2, PPARA, PPARD, PPBP, PPFIBP1, PPHLN1, PPIL3, PPP1R12B, PPP1R12C, PPP1R14B, PPP1R18, PPP1R1A, PPP1R2, PPP1R3E, PPP2R1B, PPP2R3A, PPP2R3C, PPP2R5A, PPP2R5C, PPP3CB, PPP3CC, PPP4C, PPP6R2, PPRC1, PRC1, PRCC, PRDM5, PRKACA, PRKAR2A, PRKCH, PRKD2, PROSER3, PRPF19, PRPF3, PRPF38B, PRPF8, PRPH2, PRR14L, PRRC2A, PRRC2C, PSAT1, PSMA2, PSMA3, PSMB8, PSMB9, PSMC4, PSMC6, PSMD13, PSMD4, PSME2, PSME4, PSMG4, PSPC1, PTBP1, PTBP3, PTCHD4, PTDSS2, PTER, PTGDS, PTGES, PTGES3, PTGIS, PTK2, PTMA, PTOV1, PTP4A2, PTP4A3, PTPA, PTPN12, PTPN18, PTPRJ, PTPRU, PUM3, PUS1, PVR, PXDN, PXMP2, PXN, PYGL, QTRT1, QTRT2, RAB21, RAB24, RAB27A, RAB34, RAB3GAP1, RAB3IL1, RABGAP1, RABGGTA, RABL2B, RABL6, RACK1, RAD51B, RAD51C, RAD52, RAD54L2, RAD9B, RAF1, RALGAPA1, RALGAPA2, RALGDS, RALY, RAMP3, RANBP1, RANBP17, RANGAP1, RAP1B, RAPGEF1, RAPGEF2, RAPGEF3, RAPGEF5, RARA, RARRES1, RARS2, RASA2, RASA4, RASA4B, RASGRF2, RASGRP3, RASSF1, RASSF7, RBBP5, RBBP6, RBCK1, RBFOX2, RBM17, RBM19, RBM23, RBM25, RBM39, RBM4, RBM5, RBM6, RBMS1, RBMS2, RBMS3, RBPMS, RC3H1, RCN1, RDH10, RDH5, RDM1, REEP3, REL, RESF1, REV3L, RFLNB, RFTN1, RFX2, RGL1, RGL2, RGL3, RGPD1, RGPD2, RGPD5, RGPD6, RGPD8, RGS12, RGS16, RHBDD3, RHBDF2, RHOJ, RHOT1, RIC1, RICTOR, RIF1, RIGI, RIMKLB, RIN2, RIPK1, RIPOR1, RIPOR2, RIPOR3, RLF, RNASEH2B, RNF10, RNF114, RNF122, RNF138, RNF145, RNF149, RNF157, RNF24, RNF31, RNGTT, RNMT, RNPC3, RNPEP, ROBO1, ROBO4, RP2, RPL27A, RPL30, RPL7A, RPRD1A, RPRD2, RPS18, RPS5, RPS6KA3, RPSA, RRBP1, RRP12, RSPRY1, RSRC2, RSRP1, RTEL1, RUFY3, RUNX1T1, RUSC2, S100A11, S100A12, S100A3, S100A8, S100A9, S100PBP, S1PR2, SACK1B, SACM1L, SAMD4B, SAMHD1, SAMSN1, SAR1B, SASH1, SAT1, SATL1, SAXO4, SC5D, SCAF4, SCAI, SCAP, SCARA5, SCD5, SCHIP1, SCPEP1, SDAD1, SDC4, SEC14L1, SEC23B, SEC24A, SEC24D, SEC31A, SEC31B, SEC61A1, SECISBP2, SECTM1, SEH1L, SELE, SELENBP1, SEMA4B, SEMA4C, SEMA6B, SENP3, SEPTIN2, SEPTIN4, SEPTIN6, SERF1A, SERINC5, SERPINA1, SERPINA3, SERPING1, SERPINH1, SETD2, SETD5, SETD6, SETDB1, SETDB2, SETX, SF3B2, SFI1, SFPQ, SFSWAP, SFT2D2, SFXN1, SGCE, SGIP1, SGPP2, SH2D3C, SH3GL1, SH3GL3, SHE, SHMT2, SHROOM3, SHROOM4, SIGIRR, SIGLEC7, SIK2, SIMC1, SIN3A, SINHCAF, SIRAL2, SKA1, SKI, SKIC3, SLA, SLBP, SLC10A3, SLC11A1, SLC12A6, SLC15A2, SLC15A3, SLC16A12, SLC17A5, SLC19A2, SLC1A5, SLC20A1, SLC25A13, SLC25A25, SLC25A28, SLC25A37, SLC25A39, SLC26A2, SLC29A4, SLC2A10, SLC2A3, SLC2A6, SLC30A7, SLC30A8, SLC31A1, SLC35A3, SLC35A5, SLC35D4, SLC35F5, SLC37A3, SLC38A2, SLC38A6, SLC38A7, SLC39A1, SLC39A14, SLC3A2, SLC43A3, SLC4A1AP, SLC5A6, SLC75A1, SLC7A6, SLC8B1, SLC9A8, SLC9B2, SLC9C1, SLCO2B1, SLCO4A1, SLF1, SLF2, SLFN11, SMAD3, SMARCA4, SMARCE1, SMCHD1, SMG1, SMG7, SMG9, SMN1, SMOX, SMPD4, SMTN, SMYD4, SNAI1, SNCG, SNF8, SNRNP200, SNRNP40, SNRNP70, SNTA1, SNTB2, SNX19, SNX24, SNX25, SNX27, SNX5, SOAT1, SOD2, SORBS2, SOX7, SP100, SP110, SP140L, SPAG1, SPAG7, SPAG9, SPATA13, SPATA33, SPATS2, SPC24, SPC25, SPDYE2B, SPECC1, SPG11, SPG7, SPHKAP, SPIDR, SPIN3, SPINDOC, SPIRE1, SPPL2A, SPPL3, SPRY1, SPRY4, SPSB3, SPTAN1, SPTLC3, SQSTM1, SRC, SRGAP2, SRGAP2C, SRGN, SRPX2, SRRM2, SRRT, SRSF11, SRSF12, SRSF2, SRSF3, SRSF4, SRSF6, SRSF7, SSBP1, SSBP2, SSBP4, SSRP1, ST3GAL1, ST3GAL2, ST3GAL5, ST3GAL6, ST6GALNAC6, ST7L, STAB1, STARD3, STARD4, STARD9, STAT3, STAT6, STC1, STEAP1, STEAP4, STIM1, STIP1, STK38, STK4, STMN3, STOM, STON1, STRADA, STRIP2, STRN3, STX12, STX16, STX2, STX3, STX4, STXBP3, STXBP5, STXBP6, SUB1, SULT1A3, SUMF2, SUSD1, SV2C, SYMPK, SYNE1, SYNJ2, SYS1, SYTL2, SYTL4, SYVN1, TACC1, TACC2, TACC3, TAF10, TAF1C, TAF1D, TAGLN2, TAMALIN, TANC1, TANC2, TAOK1, TAP1, TARBP1, TARS3, TASOR, TASOR2, TATDN3, TBC1D1, TBC1D22B, TBC1D3L, TBC1D8, TBC1D9, TBCD, TBX20, TC2N, TCF25, TCF4, TCIRG1, TCN2, TCP11L2, TCTN1, TDP1, TDRD3, TDRD6, TDRP, TEAD1, TEAD2, TEAD4, TEK, TENT2, TEP1, TERF2, TES, TESC, TFE3, TFPI, TGFBR2, TGIF1, THBS1, THEM4, THOC1, THUMPD3, TIA1, TIE1, TIGD1, TIMM23B, TIMP1, TIPE1, TKT, TLCD2, TLCD3A, TLE2, TLK2, TLN2, TLR2, TLR4, TLR5, TM4SF1, TM9SF1, TMEM106A, TMEM109, TMEM116, TMEM127, TMEM138, TMEM150A, TMEM154, TMEM164, TMEM165, TMEM168, TMEM184B, TMEM214, TMEM234, TMEM38A, TMEM39B, TMEM44, TMEM45A, TMEM50B, TMEM63A, TMEM63B, TMEM67, TMEM71, TMEM74B, TMEM87B, TMEM91, TMIGD3, TMOD2, TMOD3, TMSB15B, TMTC1, TMUB2, TMX3, TNFAIP2, TNFAIP6, TNFRSF10A, TNFRSF10B, TNFRSF10D, TNFRSF1A, TNFRSF1B, TNIP2, TNKS, TNKS2, TNNI3K, TNNT2, TNS2, TNXB, TOGARAM2, TOM1L2, TOP1, TOP3A, TOR1AIP2, TOX4, TP53I11, TP53I13, TP53RK, TPCN2, TPD52L1, TPD52L2, TPM4, TPRA1, TPST1, TPST2, TRA2A, TRA2B, TRAK1, TRAM2, TRAP1, TRAPPC12, TRAPPC2, TRAPPC4, TREM1, TRIB2, TRIM25, TRIM34, TRIM38, TRIM56, TRIM6, TRIO, TRIP10, TRIP4, TRMT1, TRMT44, TRMT9B, TRMU, TRNAU1AP, TRPC1, TRPC4AP, TRPM7, TRRAP, TSHZ2, TSKU, TSLIG1, TSPAN14, TSPAN2, TSPAN6, TSR3, TSTD1, TTC17, TTC27, TTC39B, TTLL5, TUBB2B, TUBB6, TUBD1, TUBG2, TUBGCP2, TULP3, TUT4, TVP23C, TXNDC15, TYW1, TYW1B, TYW3, U2AF1, UACA, UAP1, UBA6, UBE2H, UBE2M, UBE2Q2, UBE2V1, UBE2Z, UBE3B, UBQLN1, UBR1, UBR4, UCKL1, UEVLD, UFC1, UGCG, UGGT2, ULBP2, UNC45A, UNC5C, UPF3A, UPK3BL2, UPP1, UQCC1, URB1, USE1, USF1, USP16, USP21, USP22, USP24, USP25, USP32, USP33, USP34, USP36, USP4, USP40, USP42, USP54, USP7, USP8, UTRN, VAMP5, VASP, VAT1, VGLL4, VHL, VIT, VMP1, VNN2, VPS13C, VPS16, VPS45, VPS54, VPS8, VSIG4, VWF, WAC, WARS1, WASF1, WASHC1, WDFY2, WDFY3, WDR1, WDR19, WDR33, WDR37, WDR45B, WDR47, WDR54, WDR73, WHAMM, WIPF3, WIPI1, WNK1, WNT2B, WSB1, WSB2, XAF1, XKR6, XPO1, XPO6, XRCC2, XRCC6, XRRA1, YARS1, YBX3, YEATS2, YPEL2, YPEL3, YWHAH, YY1AP1, ZBTB20, ZBTB35, ZBTB8B, ZC3H12B, ZCCHC2, ZCCHC4, ZCCHC8, ZDHHC15, ZDHHC18, ZDHHC20, ZDHHC21, ZDHHC24, ZEB2, ZFAND2B, ZFP14, ZFP36, ZFP36L1, ZFP36L2, ZFYVE27, ZKSCAN3, ZKSCAN8, ZMYM5, ZMYND8, ZNF114, ZNF140, ZNF141, ZNF146, ZNF154, ZNF16, ZNF160, ZNF195, ZNF207, ZNF221, ZNF224, ZNF232, ZNF260, ZNF280D, ZNF292, ZNF302, ZNF320, ZNF331, ZNF333, ZNF335, ZNF33B, ZNF34, ZNF343, ZNF346, ZNF347, ZNF350, ZNF366, ZNF37A, ZNF385D, ZNF395, ZNF404, ZNF410, ZNF420, ZNF429, ZNF430, ZNF432, ZNF439, ZNF440, ZNF451, ZNF460, ZNF470, ZNF471, ZNF480, ZNF486, ZNF487, ZNF493, ZNF519, ZNF524, ZNF529, ZNF532, ZNF540, ZNF543, ZNF544, ZNF548, ZNF551, ZNF559-ZNF177, ZNF561, ZNF584, ZNF586, ZNF587, ZNF587B, ZNF592, ZNF611, ZNF616, ZNF638, ZNF639, ZNF654, ZNF655, ZNF660, ZNF669, ZNF677, ZNF678, ZNF684, ZNF69, ZNF692, ZNF695, ZNF70, ZNF708, ZNF713, ZNF714, ZNF718, ZNF732, ZNF75A, ZNF76, ZNF761, ZNF765, ZNF766, ZNF776, ZNF778, ZNF793, ZNF81, ZNF814, ZNF83, ZNF841, ZNF875, ZNFX1, ZNG1F, ZSCAN18, ZSCAN20, ZSCAN23, ZSCAN25, ZSWIM8, ZYX, ZZEF1
Column: 44321_2025_370_MOESM5_ESM.xlsx-EV3-symbol

Paper: PMC12905364 (part 2 of 3)
